Paper: PMC8886885
Source: Rummagene, which extracts columns of genes from supplementary tables. Genes are given as human symbols even where the study used another organism, and not in the table's order.

Column: 12906_2021_Article_3501.nxml--Compounds
Caption: and 6 targets for which detailed results of molecular docking are given in Table **2**  The specific molecular docking results of 3 compounds and 6 targetsQuercetinMMP3EGFRNQO1MPOLuteolinMETKaempferol
Genes (5): EGFR MET MMP3 MPO NQO1
